Paper: PMC11913060
Source: Rummagene, which extracts columns of genes from supplementary tables. Genes are given as human symbols even where the study used another organism, and not in the table's order.

Column: v1.xml-Table_1-Mutated_Gene_s
Genes (11): ATM, LIG4, MRE11, NBN, NF1, PTCH1, PTEN, RAD50, RB1, RNF168, TP53
